Paper: PMC3966115
Source: Rummagene, which extracts columns of genes from supplementary tables. Genes are given as human symbols even where the study used another organism, and not in the table's order.

Column: mmc5.xlsx-Suppl_S4-Supplemental_table_S4_Genes_upregulated_in_CD34_versus_CD34-CD56intITGA7hi_cells_5-fold_p_0_01
Caption: in CD34+ cells versus CD34−CD56intITGA7hi cells (>5-fold difference, p < 0.01, total 854 genes; **Table S4**)  Table S4. Genes Upregulated in Fetal CD34+ versus CD34−CD56intITGA7hi Cells, Related to Figure 6Greater than 5-fold, p < 0.01
Genes (572): COL6A3, COL24A1, SLITRK6, SMOC2, GPRC5B, TEK, LIFR, SLC7A2, EML1, THY1, DIPK1C, LXN, NRP1, CNTNAP4, PLP1, GLRX, ADAMTSL1, SH3BP4, DCX, LOX, CXCL2, MMP27, PAMR1, INHBA, SFMBT2, TFPI2, LAMA4, HSD11B2, F2RL1, STAC, CPEB2, FZD1, APOD, CREB3L1, TENT5A, COL1A1, GRIA3, ACKR3, DPYD, ZNF385D, RSPO3, CTHRC1, NIPAL2, PROCR, TNFAIP6, STING1, ANK3, UBASH3B, ABTB3, NRXN1, SLC22A4, PDE11A, ASPN, ARHGAP20, RIGI, ADD3, DUSP7, HOXC6, WNT5A, KIAA0040, ADGRD1, SKAP2, TNN, MKX, PIEZO2, NUPR1, COL12A1, WNT11, SERPING1, SFRP2, GATA6, PTPRM, ATP8B1, FZD8, MMP12, TCIM, LDB2, FAM43A, GAB3, ABCC9, IGFBP7, B3GAT2, BAMBI, HACD4, CYP7B1, PRSS12, DAB2, LY6H, KL, EPS8, ITPR1, FLNB, SOCS1, WIF1, COL11A1, PRSS35, MMP10, PTPRN2, SIPA1L1, MYOC, FGFR2, TMEM200C, CNTNAP2, DNM3, ASS1, FLI1, VIT, ITGB3, ZNF462, UBE2E2, BMPER, NLGN4X, QPCT, A2M, PLEKHG1, CARMIL1, IL6, IER5L, UGP2, GLCE, PLSCR1, ADH1B, PRDM1, ARAP2, SGMS1, ADAMTSL3, HMCN1, MICA, RGL1, ADAMTS5, RUNX1T1, TMEM119, EBF2, ICAM4, DNAJC12, NAV3, EFHD1, IGFBP4, CRABP1, ATL1, ADGRG6, FAM13C, SLC2A3, CTSK, IRAK3, MGST1, CLEC14A, CACNA2D1, STEAP1, FAT3, COCH, CARD16, FNDC1, FAM20A, NYNRIN, HAS1, PCP4, GCG, SHISA6, FST, IGSF10, SULF2, DCN, FOXC1, MAP3K8, CCDC102B, AOX1, RIPOR3, IRX1, HMGCLL1, MME, HIC1, PDE4DIP, EDIL3, IL1RAPL1, DCAF12L1, EPHA3, KERA, IFIT3, TENM1, MXRA5, MFAP5, SVEP1, ABCG2, IRF8, PDE1A, RNASEL, TENM2, CD248, ZNF503, LGR5, COL1A2, NLGN1, CNTN4, F2R, NAP1L2, KCNA1, COL14A1, EPHA7, SRPX, SH3GL3, LRRC32, CRABP2, COL16A1, PDGFRL, ANGPTL6, UST, CALCRL, TMEM200B, CORIN, LRRN4CL, OLFML3, NR2F1, CNKSR2, SLC16A7, TBX18, ADCY1, PTN, PDZD2, SPSB1, HSPA12B, UNC13C, MEOX1, HEPH, TRIL, IGFBP6, FAM171B, SLIT2, LSAMP, ELOVL4, LRRC4C, SLC7A10, HGF, OSR1, PLCB4, C1RL, SPON2, TAC1, SOCS3, RUNX2, FBXO6, LINGO2, PPIC, TRIM22, TLL2, WNT2, APBA1, CCBE1, RARB, PDLIM2, TNMD, TIAM1, SOSTDC1, MEDAG, JCAD, NRN1, SELENOP, CLEC11A, PTPN13, ICAM1, LRRK2, CDH11, PTGS2, BTN3A3, GAS2, NDNF, PRRX1, EFEMP1, EPB41L3, NCAM2, FMOD, IGFBP3, BGN, POSTN, NID2, BNC2, KCNJ8, ASPA, THBS2, CNTN1, FGD5, PLPPR5, CTSC, TFPI, TWIST1, SPOCK1, COL6A6, SLC6A2, EBF1, ADH1A, PDE5A, ANO1, NPY1R, FZD2, SYTL4, MCTP1, ANPEP, ADAMTS12, ADAMTS3, CCN2, GPRC5A, FOXD1, HHIP, CAMK4, CYP1B1, MID1, SCG5, ANKRD6, PTCH1, ADH1C, PLPPR4, EVA1B, ELAVL2, C1orf54, MAP1B, DPT, ARHGEF26, OSBPL10, MAML2, GALNT16, PDGFD, DKK2, CH25H, FABP3, C1S, RASL11B, EMP1, FHDC1, SH3BP5, SHOX2, IFI44, ANGPTL7, TBX3, CLDN1, VCAM1, STAT6, LYPD1, GRAMD2B, GUCY1A1, BOC, RDH10, GADD45G, GBP1, SHISA3, GREM1, PLXNC1, MN1, ANOS1, CASP8, NEDD9, CXCL8, THBS1, CDO1, C9, LIPG, LVRN, THBS4, DPP4, ANXA4, NIBAN1, WNT2B, LHFPL6, CPED1, BASP1, PLA2G4A, CAPG, ERC2, CXCL6, MMP19, MMP16, IFIT1, TMEM100, CXCL14, FAT4, SEMA6D, FAP, ADAMTS2, GPR85, ROR1, WFDC1, CTSH, OSR2, EDNRA, PRKCE, PCOLCE, PLAG1, DNM1, ANGPTL1, CD36, CPNE8, ENTPD2, LEPR, AFF3, SULT1E1, CSGALNACT1, HAS2, KLHL29, KCNK1, OMD, PAPPA, HTRA1, CCL11, BMP5, NTNG1, CRISPLD1, TGFBI, FLRT2, BRINP3, AKAP12, PLAUR, GADD45B, CASP1, RGS4, MEGF6, CPE, CYP27C1, RAMP3, PTGES, KDELR3, CMBL, PAPSS2, DPYSL3, PRICKLE1, CPB1, NTRK2, MEOX2, PLPP3, SERPINE2, MEIS2, SCN7A, ANGPT2, GPX8, DCLK1, AHR, C3, PLCL1, NT5E, FGF1, DHRS3, KCNMA1, LRIG3, SMAD6, CDH12, APCDD1, S1PR3, MTMR11, ITM2C, MAP7D2, FOXF2, DCAF12L2, GJB2, SCARA5, DNER, CHRDL1, IRF4, ADGRG2, LBH, ZNF185, ITM2A, HOXA1, ANGPT1, HRH1, CHN2, CILP, SLC8A1, PRRT2, GASK1A, SLC60A1, TMEM204, SLFN11, CEBPA, LPAR6, CLEC2B, LPAR1, CDH18, FBN2, CHSY3, CDC42EP5, SFRP1, PON3, SCARA3, TIMP4, DACT3, LUM, CLIC2, PLCB1, HECW2, ITGA10, NOVA1, PCDH18, OGN, SPIDR, CAPN6, RND1, PNMA2, FLRT3, TCIRG1, ADM, PENK, MRC2, CLEC3B, SULF1, ROBO2, XAF1, GEM, ALDH1L2, ABCA6, FIBIN, FAM162B, MGP, LRRN3, COL9A3, CYP26B1, C3orf70, PDGFRB, KCNE4, SRGAP3, COLGALT2, IL1R1, DOK5, TWIST2, THRB, EVA1A, VLDLR, RHOU, IFI16, CEBPD, PDZRN3, PCDH20, EGFL6, WIPI1, DACT1, RBPMS, CXCL1, PID1, MFAP4, AGTR1, COL27A1, TNFRSF10D, ROR2, SRPX2, PLAC9, FGF18, CYSLTR1, PDGFRA, TBX5, EMX2, GJA1, ABCA9, RBMS3, FBLN1, GULP1, NEGR1, NHS, SCRG1, ZNF469, TSHZ2, ADAMTS1, ENPP2, PEAR1, GIMAP2, XG, ST8SIA2, EYA2, IFIT2, ISLR, HPGD, TMTC2, LRRC17, PTX3, C1R, IL33R

Column: mmc3.xlsx-Suppl_S2-Supplemental_table_S2_Genes_upregulated_in_fetal_CD34-CD56intITGA7hi_versus_CD34_cells_5-fold_p_0_01
Caption: cells as compared to CD34+ cells (>5-fold difference, p < 0.01, total 346 genes; **Table S2**)  Table S2. Genes Upregulated in Fetal CD34−CD56intITGA7hi versus CD34+ Cells, Related to Figure 6Greater than 5-fold, p < 0.01
Genes (241): BCAR3, KAZN, KIF21A, PRUNE2, ACTN2, DOCK8, SLC27A6, PDGFA, SLITRK4, ANO5, TEAD4, TPD52, IGFBP2, LHX2, ACTC1, HSPB1, NEB, RELL1, UNC45B, UCP2, IP6K3, FGFR4, USP53, BAIAP2L1, ART3, GLRB, MYO5A, MSTN, TSPAN15, ERBB3, MRAP2, LIX1, DDAH1, SYTL2, KRT40, ESYT3, SLAIN1, ST8SIA4, FREM2, RAPSN, KY, POPDC3, SYNPO2L, RYR3, WIPF3, RAI2, PLPPR1, IGSF1, CDC42EP3, TPST2, TC2N, SOX6, GATM, TOX3, SGCA, LAMA5, CASZ1, PTPRZ1, MYO5C, OSBPL6, IL15, TNNI2, ZBTB18, PPARGC1A, MTHFD2L, CAVIN2, WSCD1, CYLD, CHRNA1, ENPP5, PARM1, AK5, TSPAN12, NEDD4L, ASB2, ITGA6, LANCL2, DAG1, PLXNA2, B3GNT5, ENO3, LDB3, VGLL2, UBE2QL1, SEMA6A, SORL1, ADAMTS8, PALM2AKAP2, POU4F1, SYNPO2, TRIM36, RAB3IP, ZNF556, FEN1, AFAP1L2, STK17B, HP1BP3, CRIP2, CEP55, AQP3, BTC, ACADL, PKIA, CAP2, NPY, NXPE3, MYOG, DYNLT3, IRX3, TNNI1, KLHL41, TRIM55, TNNT2, NPNT, PROM1, HMGB3, RADX, KCNB1, GSAP, NETO2, TNIK, LRATD1, PKP1, DUSP4, TMEM47, AFAP1L1, TMEM255A, RASSF4, SMPX, ADAMTS16, PRKX, TACR3, C1QTNF3, MYOD1, ITGA8, PWWP3B, BNC1, MYF6, SLC16A10, CDH13, ITGA7, MSC, GSDME, DOK7, S100A6, ITIH5, MYF5, OLIG1, CADM2, F11R, CYFIP2, HEYL, SLC44A3, ADCY7, CHRNB1, RBFOX1, TP53INP2, MEGF10, EYA4, GRIA4, STAC3, MCAM, MYOZ2, MLLT3, PDLIM3, DEPDC7, CALCR, CAV3, SHD, STX11, ERFE, PPP1R14C, DOCK9, HES6, PTPRE, SMIM43, CD82, ITGB6, SLC47A1, FRY, ROBO4, CXCR4, FITM1, LMOD3, PITX2, TTLL7, FGL2, TTN, PGBD5, GKAP1, LRRC2, SKP2, TANC1, RGR, SLF2, STON2, PAX7, SLC38A1, NXPH2, KCNN3, RBM24, BEX2, CLGN, SLC25A27, RRAS2, CRYAB, EPDR1, SDK2, GPR160, JPH2, ANKRD13A, PDK4, AOPEP, TUBB2B, TNNT1, CDK6, EDN3, OLFML2A, JPH1, PDGFC, KREMEN1, SPATA13, POPDC1, ABCG1, ANKRD1, PITPNM3, PROX1, GNA14, TNFRSF18, CHD7, DMD, RHOBTB3, TRIM72, RYR1, CDH15, MICAL1, NCAM1, ENPP4, ARPP21, CLCN5, MET

Column: mmc8.xlsx-Suppl_S8-Supplemental_table_S7_List_of_antibodies_used_for_FACS
Caption: Primary and secondary antibodies used for FACS are listed in **Table S7**  Table S7. List of Antibodies Used for Flow Cytometry and FACS of hMFA Cell Subsets, Related to Figures 1, 2, 3, 4, 5, 6, and 7
Genes (9): ANPEP, ITGA7, ITGB1, NCAM1, PTPRC, THY1, PECAM1, CXCR4, CD34
